Source: Rummagene, which extracts columns of genes from supplementary tables. Genes are given as human symbols even where the study used another organism, and not in the table's order.

Genes (195): ACOT12, ACSBG2, ADPRHL1, ADRA1A, AFAP1, AKR1C3, AMN, ANGPTL5, ANKRD13C, ANXA9, AP2M1, AQP9, ARHGAP15, ARTN, ATP10D, ATP1A1, B3GNT4, B9D1, BAG1, BTNL8, C1orf52, C6orf141, CATSPER1, CCND1, CCT8L2, CD79B, CEMIP, CFAP46, CIZ1, CLEC4C, CLK3, CMKLR1, CNTN2, CSRNP1, CTSZ, CXCL17, CXCL8, CYP2J2, CYP3A5, CYTL1, DCST2, DNAJC11, DPEP3, DPP4, DPPA2, DPT, DRC7, EBPL, EED, EEIG1, ENTPD1, F8, FAM219A, FBXL22, FN3K, FOXI1, GABRR2, GALR2, GAPDHS, GATA5, GBP1, GDF3, GDI1, GDPD2, GFRA2, GGT1, GMEB2, GNMT, GOLGA5, GPR143, GPR15LG, GPR17, GPRASP2, GPSM2, GSTP1, H2AC1, HCFC1, HES6, HM13, HOXD4, HSPB6, HSPBP1, HTR3C, IFI16, IFI27, IFI35, IFNL1, IFT172, IGBP1, IL11RA, INO80C, INSL6, ITGB7, KIF12, KIF17, KRTAP13-2, KRTAP17-1, LACRT, LDB2, LDHAL6B, LPAR2, LRRC25, LST1, MAOA, MAPKAP1, MESP1, MIOX, MIP, MMRN1, MRGPRF, MS4A3, MTMR1, MTPAP, MTPN, MYLK2, MYT1, NACA2, NANP, NDST1, NDUFA3, NPC1L1, NR1I2, NUP58, OR2C3, OR2L13, OTOS, P2RY11, P4HA2, PAAF1, PAGE2, PCDHB15, PCDHGC5, PDZRN3, PGLYRP1, PHACTR4, PI4KB, PIWIL2, PLA2G12B, PLA2G2F, PLEKHS1, PLXNA4, POGLUT1, PPIG, PRAF2, PROKR1, PTGIS, PTPRCAP, RAD51D, RARRES1, RASSF5, RB1, RBPJL, RGL1, RGS11, RIF1, RNASE1, RNF2, RPP30, SDCBP2, SEC22C, SERPINA10, SERPINC1, SH3TC2, SLC19A3, SLC22A6, SLC35A2, SLC35G5, SLC39A5, SLC6A12, SLC7A3, SLC7A6OS, SLC7A9, SNX7, SP100, SPATA46, STMN4, SULT1C2, SUOX, TAL2, TBC1D21, TCF19, TGM1, THSD1, TIMM13, TLR3, TNNT2, TRAP1, TREM1, TSPYL5, TTC13, WDR45, WRN, ZC3H7A, ZNF445, ZNF540
Column: DataSheet1.XLSX-PTSD_203-Symbol
Caption: by the DNA methylation microarray were unambiguously mapped onto a mammalian phylogenetic tree (Figure **1**)  All evolved CpG dinucleotides (7202)  Click here for additional data file

Genes (188): ACOT12, ACSBG2, ADPRHL1, ADRA1A, AFAP1, AKR1C3, AMN, ANGPTL5, ANKRD13C, AP2M1, AQP9, ARHGAP15, ARTN, ATP10D, ATP1A1, B3GNT4, B9D1, BAG1, BTNL8, C1orf52, C6orf141, CATSPER1, CCND1, CCT8L2, CD79B, CEMIP, CFAP46, CIZ1, CLEC4C, CLK3, CMKLR1, CNTN2, CSRNP1, CTSZ, CXCL17, CXCL8, CYP2J2, CYP3A5, CYTL1, DCST2, DPEP3, DPP4, DPPA2, DPT, DRC7, EBPL, EED, EEIG1, ENTPD1, F8, FAM219A, FBXL22, FN3K, FOXI1, GABRR2, GALR2, GAPDHS, GATA5, GBP1, GDF3, GDI1, GDPD2, GFRA2, GNMT, GOLGA5, GPR143, GPR15LG, GPR17, GPRASP2, GPSM2, GSTP1, H2AC1, HCFC1, HES6, HM13, HOXD4, HSPB6, HSPBP1, HTR3C, IFI16, IFI35, IFNL1, IFT172, IGBP1, IL11RA, INO80C, INSL6, ITGB7, KIF12, KIF17, KRTAP13-2, KRTAP17-1, LACRT, LDB2, LDHAL6B, LPAR2, LRRC25, LST1, MAOA, MAPKAP1, MESP1, MIOX, MIP, MMRN1, MRGPRF, MS4A3, MTMR1, MTPAP, MTPN, MYLK2, MYT1, NACA2, NANP, NDST1, NDUFA3, NPC1L1, NR1I2, NUP58, OR2C3, OR2L13, OTOS, P2RY11, P4HA2, PAAF1, PAGE2, PCDHB15, PCDHGC5, PDZRN3, PGLYRP1, PI4KB, PIWIL2, PLA2G12B, PLA2G2F, PLEKHS1, PLXNA4, POGLUT1, PPIG, PRAF2, PROKR1, PTGIS, PTPRCAP, RAD51D, RARRES1, RASSF5, RB1, RBPJL, RGL1, RGS11, RIF1, RNASE1, RNF2, RPP30, SDCBP2, SEC22C, SERPINA10, SERPINC1, SH3TC2, SLC19A3, SLC22A6, SLC35A2, SLC35G5, SLC39A5, SLC6A12, SLC7A3, SLC7A9, SNX7, SP100, SPATA46, STMN4, SULT1C2, SUOX, TAL2, TBC1D21, TCF19, TGM1, THSD1, TIMM13, TLR3, TNNT2, TRAP1, TREM1, TSPYL5, TTC13, WDR45, WRN, ZC3H7A, ZNF445, ZNF540
Column: DataSheet5.XLSX-Sheet1-Symbol
Caption: sites that overlap with the 203 PTSD-associated CpG sites. Using a motif prediction algorithm, 76**5**  Putative TFBMs at 4 stringencies  Click here for additional data file

Genes (19): ANGPTL5, CATSPER1, CCND1, CIZ1, DRC7, ENTPD1, FN3K, GABRR2, GOLGA5, GPSM2, HSPB6, NANP, PLXNA4, PROKR1, PTPRCAP, RBPJL, SLC22A6, SLC35G5, TBC1D21
Column: fnhum-08-00284.nxml--Gene
Caption: 2002, we sought to identify putative transcription factor binding sites that overlap with the 20**3**  Matrix families of TFBMs (mat_sim = 1) that overlap PTSD-associated CpG dinucleotidesC18ORF37CCND1PROKR1CATSPER1SLC22A6MGC50811GPSM2NANPHSPB6GABRR2AMAC1L2CIZ1RBPSUHLFN3KTBC1D21ANGPTL5C16orf50PLXNA4BPTPRCAPENTPD1GOLGA5

Paper: PMC4026723
